Paper: PMC8815132
Source: Rummagene, which extracts columns of genes from supplementary tables. Genes are given as human symbols even where the study used another organism, and not in the table's order.

Column: 13104_2022_5907_MOESM1_ESM.xlsx-Sheet1-Gene_Name
Caption: downloaded from TCGA had an average exome coverage of 8X, ranging from 2.3X to 2**1**  Additional file 1: Table S1. Coverage values for the CEACAM genes
Genes (12): CEACAM1, CEACAM16, CEACAM18, CEACAM19, CEACAM20, CEACAM21, CEACAM3, CEACAM4, CEACAM5, CEACAM6, CEACAM7, CEACAM8
